Paper: PMC7533590
Gene lists read by software from the paper's tables and supplementary files (Rummagene). Names were converted to human gene symbols, whatever the organism studied; row order is not kept.

Column: Table_1.docx-1-Gene; Table_1.docx-2-Gene
Caption: characteristics between these two cohorts. The clinical characteristics of the patients are listed in **Supplementary Table S1**  Click here for additional data file
Genes (6): AGTR2, CGA, MMP12, NR4A1, PLAU, SPP1
